Gene lists read by software from the paper's tables and supplementary files (Rummagene). Names were converted to human gene symbols, whatever the organism studied; row order is not kept.

Genes (15): ASXL3 CYBRD1 DIXDC1 FAM107A IGFBP5 LMOD1 MRO NCALD NECTIN1 PDE5A PLCXD3 RECK SLIT3 TNS1 ZEB2
Column: ijmsv16p0093.nxml--Unnamed_0
Caption: 15 candidate genes in the two pairs of UTUC specimens were listed in Table **2**  Target genes with potential microRNA regulations in upper tract urothelial carcinomaGene symbolPVRL1ASXL3CYBRD1DIXDC1FAM107AIGFBP5LMOD1MRONCALDPDE5APLCXD3RECKSLIT3TNS1ZEB2

Paper: PMC6332486
